Paper: PMC8059806 (part 15 of 52)
Gene lists read by software from the paper's tables and supplementary files (Rummagene). Names were converted to human gene symbols, whatever the organism studied; row order is not kept.

Column: pone.0249406.s001.xlsx-1287-Unnamed_1
Genes (2006): A1BG, AARD, AARS1, ABCA9, ABCB8, ABCC5, ABCF2, ABHD17C, ABHD2, ABHD6, ABI3, ABI3BP, ABR, ABT1, ACADM, ACADS, ACAP3, ACBD3, ACBD7, ACER3, ACO2, ACOT11, ACP2, ACSM1, ACSS2, ACTN1, ACVR1, ACVRL1, ADAM19, ADAM23, ADAMTS2, ADAMTSL4, ADCK1, ADCY6, ADCY7, ADCYAP1R1, ADD2, ADGRD1, ADGRL2, ADGRL3, ADH6, ADHFE1, ADIPOQ, ADPGK, ADRM1, AFTPH, AGER, AGK, AGT, AGTRAP, AHCY, AHSA1, AK3, AK4, AK5, AKAP6, AKAP7, AKIRIN1, AKR1D1, AKT1S1, ALDH18A1, ALDH1L1, ALDH5A1, ALDOA, ALDOC, ALKBH3, ALOX12, ALPI, ALPK3, ALPL, ALS2CL, AMIGO1, AMMECR1L, AMN, AMN1, AMOTL1, ANHX, ANK3, ANKH, ANKRD1, ANKRD40, ANKRD46, ANKRD49, ANKRD6, ANKS1A, ANKS4B, ANO10, ANPEP, ANXA2, ANXA6, ANXA9, AOAH, AOC3, AOX1, AP1G1, AP1S1, AP3B2, AP3D1, AP3S2, APH1A, APLNR, APOC2, APOC3, APOF, APOL3, AQP1, AQP4, AQP8, ARCN1, ARFIP1, ARHGAP1, ARHGAP30, ARHGAP35, ARHGAP4, ARHGDIA, ARHGEF11, ARHGEF19, ARHGEF2, ARHGEF3, ARHGEF4, ARHGEF6, ARL3, ARL6, ARMC7, ARPC5, ARPP21, ARRDC2, ARVCF, ASAP1, ASB13, ASB6, ASB8, ASCC3, ASCL2, ASGR2, ASH1L, ASPHD2, ATF3, ATF6, ATG13, ATN1, ATOH8, ATP12A, ATP1A2, ATP4A, ATP5F1D, ATP6V0E2, ATP6V1E1, ATP6V1H, ATP8B3, ATXN2L, ATXN7L3, ATXN7L3B, AVIL, AVPI1, AVPR1A, AXIN2, AZI2, B3GALT4, B4GALT1, B4GALT7, BAALC, BAG1, BAIAP2, BARX2, BATF, BAZ1B, BAZ2A, BBS9, BBX, BCAP29, BCAT2, BCDIN3D, BCL2L1, BCL2L13, BCL2L14, BCL2L2, BET1L, BHLHE40, BICC1, BICD1, BIRC5, BLK, BMP7, BNIP1, BOD1L1, BOLA1, BOLL, BORCS5, BORCS8, BRAF, BRMS1, BTD, BTN3A3, BUB1, BUD23, C19orf44, C1QTNF6, C1orf35, C3AR1, C4A, C6orf89, CA7, CA8, CABP2, CABP4, CABS1, CALCOCO2, CALCRL, CALHM2, CALHM4, CALML4, CALR, CAMK2A, CAMKV, CANX, CAPN15, CAPN5, CAPN6, CAPS, CARMIL1, CARNS1, CASP7, CASP8, CASP9, CASQ2, CASR, CASTOR1, CAVIN1, CAVIN4, CBLN2, CBR4, CBS, CBX6, CBY1, CCDC106, CCDC116, CCDC137, CCDC150, CCDC28A, CCDC42, CCDC69, CCDC85C, CCDC88C, CCDC90B, CCDC93, CCDC97, CCHCR1, CCL21, CCL22, CCL25, CCN2, CCND3, CCNI2, CD1A, CD2, CD300LG, CD33, CD44, CD58, CD86, CD8B, CDA, CDADC1, CDC25B, CDC42BPB, CDC42BPG, CDC42SE1, CDC6, CDCA5, CDCA7L, CDH15, CDH23, CDK19, CDK20, CDK5, CDKN1A, CDKN2AIP, CDKN2B, CDNF, CDO1, CDR2, CDS2, CDV3, CEACAM19, CELF3, CELF4, CEND1, CENPA, CENPH, CENPM, CEP63, CEP70, CEP85, CERS4, CERS5, CES4A, CETN1, CFAP73, CFL2, CHAC2, CHAD, CHAF1B, CHCHD4, CHD1L, CHD4, CHMP1A, CHMP3, CHMP4B, CHMP4C, CHMP6, CHN1, CHRNA1, CHRNB1, CHST1, CHST13, CHST14, CHTF8, CIAO1, CIAO3, CIDEB, CILK1, CIMAP1A, CIMAP1C, CIPC, CISH, CITED4, CLASP1, CLCN2, CLCN7, CLDN2, CLDN3, CLDN4, CLEC4A, CLIC3, CLU, CMC1, CMTM3, CMTM6, CMTM7, CNGA2, CNIH1, CNOT9, CNP, CNR2, COA8, COASY, COG5, COL27A1, COL6A3, COL9A3, COLEC12, COLGALT1, COMMD4, COMMD9, COPA, COPB1, COPS7B, COPS8, COPZ1, CORO2A, CORO7, COTL1, COX19, CPLANE2, CPLX2, CPLX3, CPM, CPNE2, CPNE7, CPSF6, CPT1A, CPXM1, CREBL2, CREBZF, CREG1, CRHR2, CRIP1, CRISPLD2, CRK, CSNK1G1, CSNK2A2, CSRP2, CTDSP1, CTDSP2, CTNND1, CTNS, CTPS2, CTSD, CTU1, CUEDC1, CUX2, CWC25, CX3CR1, CXCL10, CYB561A3, CYB5R3, CYBB, CYP11A1, CYP2C19, CYP4A11, CYP8B1, CYTH4, DAB2, DAP, DAPK3, DBF4, DBH, DBNDD1, DCAF12, DCAF4, DCDC2B, DCK, DCLRE1A, DCPS, DCTD, DCTN2, DCXR, DDB1, DDHD2, DDN, DDX10, DDX11, DDX41, DDX52, DDX6, DECR2, DEDD2, DEGS2, DENND1A, DENND2B, DENND4B, DERL2, DFFA, DGKD, DGKE, DGKI, DHCR7, DHRS11, DHRS4, DHX35, DHX40, DHX58, DKK3, DLG3, DLG5, DLGAP5, DLX3, DMRTA2, DMTN, DNAH11, DNAI1, DNAJA2, DNAJA3, DNAJB1, DNAJB2, DNAJC13, DNAJC18, DNAJC19, DNAJC6, DNASE1L2, DNASE2B, DNLZ, DOCK1, DOCK5, DOCK8, DOHH, DOK1, DOK2, DOLPP1, DPH1, DPH2, DPP3, DPP6, DPP8, DPY19L4, DPYSL2, DPYSL5, DSC3, DSE, DSG1, DSP, DSTYK, DTNA, DUSP10, DUSP18, DUSP3, DUSP6, DYM, DYNLL2, E2F6, EAF1, EBAG9, EBI3, ECE2, ECH1, ECHDC1, ECHS1, EDEM1, EDF1, EDN2, EDNRB, EEF1A2, EEF1AKMT3, EEF2, EEIG1, EEIG2, EFHD1, EFNA3, EFTUD2, EGFR, EGLN2, EGR4, EHBP1L1, EIF1, EIF3B, EIF4E2, EIF4G3, EIF5, EIF5A, ELAC2, ELAPOR2, ELK1, ELL, ELMO1, ELOF1, ELP3, EMX2, ENDOD1, ENDOU, ENHO, ENO2, ENO4, ENSA, ENTPD2, ENTPD8, ENTR1, EPB41L2, EPC2, EPHB2, EPHB4, EPM2A, EPS8L1, ERCC6L2, ERLIN2, ESRP1, ESRRA, ESS2, ESYT1, ETF1, EVA1B, EVI5L, EXOC5, EXOSC2, EXT2, EXTL1, EZH1, F11R, F2RL2, F9, FA2H, FAAH, FAM114A1, FAM117A, FAM117B, FAM131A, FAM161A, FAM167A, FAM168B, FAM20B, FAM3A, FAM53C, FANCI, FARP1, FARP2, FASLG, FBF1, FBLIM1, FBXL14, FBXL20, FBXO21, FBXO38, FBXO47, FBXW8, FCGRT, FERMT1, FES, FEZ1, FGD3, FGD5, FGF7, FGFR2, FHIP1A, FHL3, FITM2, FIZ1, FKBP8, FLCN, FLNB, FLRT3, FLVCR2, FMNL3, FN1, FN3KRP, FNBP1L, FNDC4, FOLH1, FOSB, FOSL2, FOXI1, FOXJ1, FOXN1, FRMD6, FRMD8, FSCN1, FSTL1, FTO, FTSJ1, FUBP1, FXYD6, G6PC1, G6PC3, GABBR1, GABPB2, GABRB3, GABRD, GAL3ST4, GALNT17, GALNT2, GARIN1B, GAS2L1, GATA4, GATAD2A, GATD1, GBE1, GBP4, GCHFR, GCNT1, GDAP1, GDPD5, GEM, GFAP, GFI1, GFOD2, GFRA3, GGA3, GGT6, GGT7, GIGYF2, GIMAP7, GINS1, GINS4, GJB3, GJC1, GJC2, GKAP1, GLCE, GLDC, GLRX2, GLRX3, GLYR1, GMCL1, GMFB, GMPR, GNA12, GNA15, GNAI2, GNAT1, GNB1, GNB5, GNG4, GNG7, GNLY, GNPDA1, GNS, GOLGA7, GOLGA7B, GOSR2, GPAT4, GPATCH2, GPD2, GPR146, GPR17, GPR173, GPR62, GPRC5C, GPS1, GRAMD1A, GRB10, GRK1, GRWD1, GSS, GSTA4, GSTM2, GTF3C1, GUCY2D, GUCY2F, GYPC, GYS1, GZF1, H1-3, H2AC25, H2BC11, H2BC21, H2BC3, HABP2, HACE1, HACL2, HADH, HAMP, HAND2, HAPLN2, HAUS2, HAUS5, HBEGF, HCFC1, HCK, HCLS1, HDC, HDDC2, HDDC3, HEBP1, HEMK2, HES6, HEY2, HGS, HIF3A, HIRA, HK1, HLA-DMB, HLA-DQA1, HLCS, HM13, HMBOX1, HMG20A, HMGA1, HMGCL, HMGXB3, HNRNPH3, HOMER3, HOXA3, HOXB3, HOXD10, HOXD9, HP, HP1BP3, HPCAL4, HRAS, HSD11B1, HSD11B1L, HSD11B2, HSD17B3, HSPA12B, HSPA1L, HSPA4, HSPB8, HTR4, HTT, ID1, IER3, IFI44L, IFI6, IFT54, IGF2, IGFBP4, IGFBP5, IGSF8, IGSF9, IHH, IKBKB, IKBKE, IL10RB, IL17F, IL22RA1, IL27, IL2RG, IL6R, IMP3, IMPA2, ING4, INPP5D, INPP5K, INPPL1, INTS4, INVS, IPO4, IPO9, IRAG1, IRAK1, IRAK3, IRAK4, IRF1, ISG20, ITGA5, ITGB1, ITGB2, ITGB5, ITK, ITM2C, ITPRIP, ITSN1, IVD, JAM3, JDP2, JOSD1, JPH3, JSRP1, KAT2A, KATNAL1, KBTBD4, KCNAB3, KCNC4, KCNE4, KCNE5, KCNF1, KCNJ10, KCNJ11, KCNMB1, KCNMB4, KCTD10, KCTD13, KCTD17, KCTD20, KCTD5, KCTD7, KDM3B, KHDC4, KIAA0319L, KIAA0930, KIAA1143, KIF23, KIF3B, KIF3C, KLC2, KLC4, KLF1, KLF11, KLF6, KLHL12, KLHL17, KLHL18, KLHL29, KLHL33, KLHL40, KLK10, KLK5, KMT2E, KRT14, KRT15, KRT17, KRT34, KRT4, KRT6A, KRT72, KRT74, KRT85, KRTAP12-2, KYAT1, L1CAM, LAMA2, LAMA5, LAMB3, LAMP2, LAMTOR3, LARS2, LASP1, LAT, LATS1, LBH, LCORL, LDHD, LEF1, LEMD2, LENEP, LENG8, LEP, LEPROT, LHFPL2, LHFPL4, LIMD2, LIX1, LLGL2, LMBR1, LMO2, LMTK2, LNP1, LOXL2, LOXL3, LPIN3, LPO, LPXN, LRATD1, LRG1, LRP10, LRRC10, LRRC10B, LRRC20, LRRC25, LRRC28, LRRC3, LRRC47, LRRC71, LRRC73, LRRK1, LRSAM1, LSM12, LSM2, LSS, LTBP3, LUC7L2, LY6G6F, LY86, LYPD1, LYPD3, LYPLA1, LYPLAL1, LYSMD2, LZTS3, MACROD2, MAD1L1, MAD2L2, MAF1, MAFF, MAL, MALL, MAN2A2, MAP2K3, MAP2K4, MAP3K11, MAP3K14, MAP3K3, MAP3K7, MAP6, MAP6D1, MAP7D1, MAPK10, MAPK3, MAPK8, MAPK8IP1, MAPK8IP2, MAPKAPK3, MARCHF8, MARVELD1, MASP1, MAT1A, MAT2A, MATCAP2, MAVS, MB, MBLAC2, MBNL2, MBOAT1, MCAM, MCAT, MCCD1, MCHR1, MCM5, MCRIP1, MED11, MED20, MEF2A, MEN1, MEOX1, MEST, METAP1, METRNL, METTL14, METTL9, MFAP1, MFAP4, MFGE8, MFNG, MIA3, MICALL1, MICU1, MIEN1, MIER1, MIER2, MKNK1, MLF2, MLLT3, MLN, MLPH, MLST8, MMP15, MMP17, MMP19, MND1, MOB3A, MOB3B, MOB3C, MOCS1, MON1B, MOSPD1, MPZL1, MPZL3, MRAS, MROH6, MRPL14, MRPL36, MRPL4, MRPS11, MRPS12, MRPS21, MRPS5, MRTFB, MSL3, MSN, MSR1, MSX1, MTARC1, MTDH, MTF1, MTFR1, MTFR2, MTMR3, MTMR4, MTPN, MUC1, MUC15, MUL1, MXRA8, MYADML2, MYBPHL, MYLIP, MYO10, MYO19, MYO1B, MYO1C, MYO1F, MYO6, MYO7A, MYOF, MYOZ3, NAA60, NAB2, NABP2, NACC1, NAGPA, NANOS3, NAP1L4, NAP1L5, NAPA, NAPG, NAT10, NAV1, NBEA, NCAPD3, NCBP1, NCDN, NCEH1, NCKAP1L, NCOA5, NDE1, NDFIP2, NDRG3, NDRG4, NDST1, NDUFAF6, NECAP1, NECAP2, NECTIN4, NEU3, NEURL4, NFE2L1, NFKBIE, NGFR, NGRN, NHERF4, NICN1, NIN, NIPSNAP1, NISCH, NKG7, NKIRAS1, NKPD1, NKRF, NLGN2, NLRC5, NMD3, NMT2, NNAT, NOCT, NOL12, NOL4, NOL6, NOXA1, NPEPL1, NPLOC4, NPPC, NPY1R, NR1H4, NR1I2, NRAS, NRBF2, NRM, NRSN1, NRSN2, NSD3, NSUN3, NSUN5, NT5C2, NT5M, NTAQ1, NTF3, NUAK2, NUCB1, NUDT16L1, NUDT17, NUDT3, NUDT5, NUDT7, NUDT9, NUP133, NUP153, NUP155, NUP188, NUP210, NUP43, NUPR2, NWD1, NXN, NXPH2, NXT2, OAS2, OASL, OBSL1, OCEL1, OCIAD1, OCRL, ODF1, ODF4, OGA, OGDH, OGDHL, OGFOD2, OGFR, OGT, OLFML1, OMA1, OPA3, ORAI1, ORAI3, ORMDL2, OSR2, OTC, OTUB2, OTULIN, OVCA2, OVOL1, OXCT1, P2RX1, P2RX3, P2RX4, P2RY13, P2RY2, P3H2, P3H4, P4HA1, P4HTM, PACSIN1, PACSIN2, PAK1, PAK5, PAK6, PALM2AKAP2, PAQR3, PAQR8, PAQR9, PARD6G, PARK7, PARP11, PARP14, PARP16, PATL1, PATZ1, PAXIP1, PCBD1, PCDH18, PCDHGC3, PCGF2, PCIF1, PCP4L1, PCSK7, PCYOX1L, PCYT2, PDCD7, PDE10A, PDE1A, PDGFB, PDGFRA, PDGFRB, PDHA1, PDLIM7, PDRG1, PDXDC1, PDXK, PDZD8, PEA15, PECAM1, PEDS1, PEF1, PEX10, PEX13, PEX19, PEX5, PFN2, PGAP4, PGAP6, PGPEP1, PGRMC2, PGS1, PHACTR1, PHACTR4, PHC2, PHF11, PHF13, PHF19, PHF2, PHF20, PHF20L1, PHKB, PHKG2, PHPT1, PHYHIP, PI16, PI4K2B, PIAS3, PIGM, PIGN, PIGS, PILRA, PIM1, PINK1, PIP4K2A, PKIG, PKM, PLA2G15, PLA2G2A, PLA2G2F, PLA2G4B, PLAC8, PLAT, PLCB3, PLCD1, PLCD3, PLCG1, PLCG2, PLCL2, PLD5, PLD6, PLEKHA8, PLEKHB2, PLEKHG3, PLEKHG4, PLEKHG5, PLEKHH3, PLEKHO2, PLOD1, PLP1, PLP2, PLPPR2, PLXDC1, PLXNB2, PMM1, PMM2, PMPCA, PNMA2, PNMA8A, PNOC, PNPLA1, PNPLA7, PODXL, POF1B, POFUT1, POFUT2, POGK, POGZ, POLA2, POLD3, POLDIP3, POLR1A, POLR1C, POLR2J, POLR2K, POLR3GL, POMK, POMT1, POMT2, PON3, POP4, PPCS, PPFIBP2, PPID, PPIE, PPIL2, PPIL4, PPM1A, PPP1CA, PPP1CB, PPP1R11, PPP1R16B, PPP1R18, PPP1R1B, PPP1R8, PPP2R3A, PPP2R5C, PPP3R1, PPP6R3, PPT1, PPT2, PRAF2, PRDM6, PRELID1, PRICKLE1, PRKAA1, PRKAB1, PRKACB, PRKAG1, PRKAG3, PRKCB, PRKDC, PRMT2, PRMT2IP, PRP4K, PRPF38A, PRPF8, PRPS1, PRR3, PRR5, PRSS53, PRSS58, PRUNE2, PSMA2, PSMA5, PSMD11, PSMF1, PTAFR, PTCD2, PTCH1, PTGIS, PTP4A3, PTPA, PTPN5, PTPN7, PTPRC, PTPRCAP, PTPRF, PTPRN, PTPRR, PUS10, PXMP4, PYCARD, PYCR1, PYCR3, PYGM, PYGO2, QSOX1, QSOX2, RAB11B, RAB11FIP5, RAB19, RAB24, RAB37, RAB39B, RAB3GAP2, RAB40B, RAB6B, RAB8A, RAB8B, RABEP1, RABGAP1, RABGAP1L, RABGEF1, RABGGTA, RAC2, RAD18, RAD23B, RAD51AP2, RAD51D, RAD9A, RALGAPA1, RANBP10, RANGAP1, RAP2B, RAP2C, RARA, RASA1, RASA3, RASAL3, RASD2, RASGEF1C, RASGRP1, RASSF1, RASSF5, RAVER2, RBAK, RBBP5, RBBP9, RBL2, RBM17, RBM23, RBX1, RCBTB2, RCC1L, RCN3, RCOR2, RCSD1, RECQL5, REEP2, REEP3, REEP6, RER1, RETSAT, REXO1, RFC2, RFC5, RFTN1, RFX1, RFX2, RFX3, RFXANK, RGR, RGS16, RGS3, RGS5, RHBDD1, RHCG, RHOB, RHOF, RIC8A, RIC8B, RICTOR, RIIAD1, RIMS2, RIN1, RIOK3, RMI2, RNASEH1, RNASEK, RNASET2, RNF10, RNF114, RNF128, RNF144B, RNF183, RNF185, RNF207, RNF220, RNF31, RNF38, RNF4, RNF43, RNF44, RNPS1, RORB, RPA2, RPAP3, RPH3A, RPL21, RPL35, RPL7, RPP14, RPP40, RPRD1B, RPRM, RPS6KA2, RRP12, RRP8, RSAD2, RSPO1, RSPRY1, RSRC2, RTL8C, RWDD2B, RXRB, S100A11, S100A16, S100A5, S100B, S1PR1, S1PR2, S1PR3, SAAL1, SAE1, SALL2, SAMD12, SAMD3, SAMM50, SAP18, SARM1, SARNP, SARS2, SART1, SASH3, SBF1, SBNO2, SCAMP2, SCAMP4, SCAMP5, SCARB1, SCARB2, SCD5, SCFD2, SCN1B, SCN2A, SCO1, SCRN1, SDAD1, SDHAF2, SDSL, SEC13, SEC16A, SELE, SELENBP1, SELENON, SEMA4A, SEMA4D, SEMA4F, SENP2, SENP6, SEPTIN6, SERPINB5, SERPINH1, SESN1, SETD6, SETMAR, SEZ6, SF3A3, SFN, SFRP1, SFRP5, SFTPA1, SFXN1, SFXN5, SGO1, SGTA, SH2D2A, SH2D4A, SH3GL1, SH3GLB2, SHB, SHF, SHISA4, SHISA5, SHLD2, SHQ1, SIDT2, SIK2, SIRPA, SIRT1, SIRT6, SIX1, SIX3, SLA, SLBP, SLC10A1, SLC10A3, SLC12A4, SLC12A5, SLC13A3, SLC16A5, SLC18A2, SLC1A1, SLC1A4, SLC1A6, SLC22A16, SLC22A7, SLC25A1, SLC25A12, SLC25A19, SLC25A22, SLC25A25, SLC25A26, SLC25A35, SLC25A38, SLC29A2, SLC2A10, SLC30A2, SLC30A4, SLC31A1, SLC35A2, SLC35A4, SLC35E2B, SLC37A3, SLC38A12, SLC39A13, SLC39A14, SLC43A2, SLC43A3, SLC49A4, SLC6A1, SLC6A12, SLC6A20, SLC6A7, SLC6A9, SLC75A1, SLC7A14, SLC7A4, SLC7A6, SLC7A8, SLC8B1, SLC9A1, SLC9A6, SLCO2B1, SMAD5, SMCP, SMG7, SMG8, SMG9, SMIM11, SMO, SMPD3, SMPD4, SMYD1, SNAP25, SNAP29, SNCB, SNCG, SND1, SNF8, SNU13, SNUPN, SNX11, SNX15, SNX22, SORBS1, SORBS3, SORL1, SOX10, SP140L, SP2, SP7, SPATA2, SPDEF, SPECC1L, SPEF1, SPG21, SPIN1, SPINT1, SPNS1, SPNS3, SPOCK2, SPON1, SPRY4, SPTBN1, SPZ1, SQSTM1, SRD5A1, SRF, SRP19, SRRT, SRSF1, SRSF10, ST3GAL1, ST3GAL3, ST6GAL2, ST6GALNAC2, ST6GALNAC6, ST7L, ST8SIA6, STAC, STAR, STARD3NL, STARD7, STC1, STK10, STK33, STK38L, STK4, STMN3, STMN4, STMP1, STON1, STPG1, STRA6, STRIP1, STX10, STX18, STX1A, STX4, STX5, STX6, STXBP4, STXBP6, SUGP1, SULF2, SUMF2, SURF6, SUSD2, SUSD3, SUSD4, SUSD6, SUV39H1, SV2B, SVIL, SWAP70, SWI5, SYCE2, SYNDIG1, SYNDIG1L, SYNGR3, SYP, SYS1, SYT1, SYT11, SYT13, SYT7, TADA2A, TAF1C, TAF7, TAF8, TAGAP, TAL1, TALDO1, TAMALIN, TANGO6, TAPBP, TAPBPL, TBC1D14, TBC1D17, TBC1D5, TBC1D9B, TBCC, TBX18, TBX19, TBX6, TBXA2R, TCAF2, TCF15, TCF23, TCF7, TCP11, TDG, TEAD2, TEAD3, TEC, TENT4A, TESPA1, TEX261, TFAP2C, TFDP1, TFDP2, TFE3, TGDS, TGFBRAP1, TGM2, TGM3, TGOLN2, THAP10, THAP11, THAP6, THBD, THOP1, THTPA, TIMM22, TIMM23, TIMP2, TIPE2, TLCD2, TLE3, TLK2, TLR2, TM4SF1, TM6SF2, TM9SF4, TMBIM1, TMC4, TMCC3, TMED1, TMED3, TMED9, TMEM101, TMEM109, TMEM115, TMEM117, TMEM132A, TMEM134, TMEM138, TMEM140, TMEM143, TMEM168, TMEM171, TMEM176A, TMEM177, TMEM182, TMEM213, TMEM214, TMEM220, TMEM222, TMEM225, TMEM229B, TMEM234, TMEM237, TMEM278, TMEM35A, TMEM37, TMEM42, TMEM52, TMEM59L, TMEM63B, TMEM79, TMEM81, TMEM88, TMEM8B, TMEM92, TMEM98, TMOD1, TMOD2, TNFRSF11B, TNFSF12, TNFSF13, TNK2, TNNC1, TNNI1, TNNI3K, TNPO3, TNRC6C, TNS1, TNS3, TOB2, TOM1L1, TOMM22, TOMM70, TOP3A, TOR1A, TP53, TP63, TPD52L1, TPD52L2, TPK1, TPM1, TPM2, TPRKB, TPRN, TPST2, TRAF5, TRAIP, TRANK1, TRAPPC12, TRARG1, TRERF1, TRIM63, TRMT5, TRPV4, TSC2, TSC22D2, TSKU, TSLIG1, TSPAN14, TSPAN33, TSPEAR, TSPYL4, TSR2, TST, TTC1, TTC14, TTC21B, TTC22, TTC4, TTLL11, TTLL12, TTPAL, TTYH1, TTYH2, TUBAL3, TUBG2, TUBGCP6, TUSC3, TWF1, TXNDC12, TXNL4B, UBA6, UBAC1, UBE2D3, UBE2E2, UBE2L3, UBE2L6, UBE2M, UBE2V1, UBE2V2, UBE2W, UBE2Z, UBL4B, UBLCP1, UBR7, UBXN4, UCHL5, UCN3, UGT1A1, UGT3A1, ULK2, UNC13D, UPK1A, UPK3B, UQCC1, UQCC2, UQCR10, URAD, URI1, USP11, USP14, USP19, USP20, USP22, USP46, UTP11, UTP15, UTP23, VAMP1, VAMP2, VARS2, VASH1, VAT1, VAV2, VAV3, VEGFB, VEGFD, VGLL4, VIPR1, VLDLR, VNN2, VPS26C, VPS41, VPS53, VSTM2L, VTN, VWA2, WARS1, WASF2, WASHC1, WDR4, WDR48, WDR59, WDR77, WDR81, WDR97, WFDC2, WFIKKN2, WIPF1, WIZ, WNT16, WNT2, WNT3A, WWP2, XAF1, XCL1, XKR8, XPNPEP1, XPO7, XPR1, XRCC2, XRCC3, YARS1, YBX1, YBX3, YEATS2, YES1, YPEL1, YPEL3, YWHAB, ZACN, ZAP70, ZBTB43, ZBTB6, ZC3H10, ZC3H12A, ZC3H15, ZC3H18, ZC3H8, ZCCHC12, ZCCHC17, ZDHHC16, ZDHHC5, ZDHHC9, ZFAND2B, ZFAND3, ZFAND4, ZFAND5, ZFYVE16, ZFYVE19, ZFYVE26, ZMIZ2, ZMYM3, ZMYM4, ZMYND8, ZNF135, ZNF286A, ZNF3, ZNF362, ZNF383, ZNF384, ZNF385A, ZNF45, ZNF513, ZNF526, ZNF566, ZNF621, ZNF655, ZNF740, ZNF75A, ZNF821, ZNF839, ZRANB1, ZYX, ZZZ3

Column: pone.0249406.s001.xlsx-1287-Unnamed_2
Genes (827): ABAT, ABCG1, ABITRAM, ABRA, ACAD8, ACADSB, ACVR2A, ADAM19, ADCY3, ADCY7, ADHFE1, ADIPOQ, AHCY, AHCYL1, AK3, AK4, AKT1S1, ALDH18A1, ALDH1A1, ALDH7A1, ALDOB, ALKBH1, ALLC, ALPK1, ALPL, AMIGO1, AMMECR1, ANAPC15, ANAPC16, ANGEL2, ANGPTL2, ANGPTL4, ANK3, ANKH, ANKRD39, ANKRD40, ANKS1A, ANTXR2, ANXA8, AOC3, AP3D1, AP3M1, APBA2, APOC2, APOLD1, AQP3, AQP4, ARHGAP1, ARHGAP24, ARHGEF2, ARHGEF3, ARHGEF40, ARMCX6, ARSB, ASAP1, ASB16, ASB8, ASIC3, ATF3, ATG13, ATG14, ATG9A, ATL3, ATP6V1C2, ATP6V1E1, B4GALT1, BAALC, BAG2, BAG3, BAZ1B, BAZ2A, BCAT2, BIN3, BLCAP, BLOC1S6, BOD1L1, BORCS5, BORCS8, BPI, BTBD10, BTC, BTG3, C17orf75, C1QTNF7, C2CD2, CA13, CAD, CALB1, CALCOCO2, CALCRL, CALR, CANX, CAP1, CAPN5, CAPN6, CAPZA1, CARNS1, CAT, CAVIN1, CAVIN3, CCDC137, CCDC17, CCDC50, CCDC69, CCDC85C, CCDC86, CCDC92, CCDC97, CCL22, CCNT2, CD1A, CD1D, CD27, CD3D, CD3E, CD47, CD7, CD93, CD96, CD99L2, CDAN1, CDC23, CDC25B, CDC42SE1, CDK6, CDK9, CDS2, CDX1, CEACAM1, CENPO, CEP192, CEP20, CEP290, CEP57L1, CETN1, CFAP97, CHEK1, CHIC2, CLASP1, CLDN12, CLDN18, CLDN5, CLDN7, CLDN8, CLGN, CLHC1, CLIC3, CMC1, CNGA3, CNTN4, COASY, COG6, COL6A6, COPA, CORO7, CPE, CPEB4, CPT1B, CREBL2, CRMP1, CRYM, CSNK1D, CSTF1, CT55, CTNNA1, CTNNB1, CTNS, CTSB, CUEDC1, CWF19L2, CXCL6, CYP2U1, DAB2, DAPK3, DAPL1, DCAF11, DCAF17, DCN, DCTN1, DCTN4, DDAH1, DDIT4L, DDR1, DDX21, DDX56, DENND1A, DES, DIAPH2, DIP2B, DLX3, DMTN, DNAJC18, DNAJC21, DNAJC22, DNAJC24, DNAJC27, DNASE1L2, DOCK2, DONSON, DRC8, DSC3, E2F4, EAPP, EBAG9, EFHD1, EGR1, EI24, EIF3H, EIF4H, ELMO1, ELMOD1, ELOF1, EMD, EMP2, ENPP4, ENTR1, EOGT, EPM2A, ERAP2, ERCC2, ERLIN1, ESF1, ESYT1, EZH1, F2RL2, F2RL3, F9, FAM13A, FAM167A, FAM168B, FAM177A1, FAM32A, FAR2, FAS, FBN1, FBXL16, FBXO2, FBXO25, FBXO3, FBXO36, FBXO8, FEM1A, FGD1, FGF13, FGF2, FGR, FH, FKBP5, FKRP, FMO5, FNBP1L, FOSB, FSTL1, FTSJ1, FUBP3, FUNDC2, FXYD3, FZD1, G6PC1, GABRP, GALE, GALM, GALNT9, GAPT, GAS2, GAS7, GATA1, GCA, GCSH, GDE1, GDPD2, GDPD5, GGCX, GIGYF2, GIMAP7, GINS1, GLB1, GLS2, GNAT1, GNG4, GNG7, GOLPH3L, GPATCH4, GPD2, GPN1, GPNMB, GPRC5C, GPX7, GRB10, GRIPAP1, GRK1, GSDMC, GSTA5, GTF2A2, GTPBP1, GUCY2D, GUCY2F, GYS1, HACD3, HARS2, HAUS7, HCFC2, HDHD3, HECTD3, HEPACAM, HEXD, HHIP, HMG20B, HMGCS1, HNF4G, HNRNPF, HNRNPH2, HNRNPH3, HNRNPUL1, HOMER1, HORMAD1, HOXA3, HSD17B12, HSD17B6, HYLS1, IFT20, IGF2BP1, IGF2BP3, IL6R, IMPACT, INPP5D, INSIG1, INTS4, IQCK, IRF6, IRF9, ISL2, ITGB1, ITK, JAM2, JCHAIN, JUNB, KANSL2, KAT7, KCNC1, KCNIP2, KCNJ10, KCNJ16, KCNJ2, KCNK17, KCTD13, KHDC4, KIF11, KIF3B, KLF6, KLHL17, KLHL2, KLHL20, KLHL27, KLHL33, KLHL7, KNG1, KPNA1, KRR1, KRT24, KRT32, KRT33A, KRT5, KRT80, KRT82, L1CAM, LAMTOR1, LARS2, LAT, LDHD, LDLR, LEMD2, LEPROT, LHFPL2, LHFPL4, LHX3, LIMCH1, LIN52, LMO7, LMOD3, LOXL3, LPCAT3, LPL, LRATD2, LRCH4, LRP12, LRRC7, LTBP3, LXN, LY6G5B, LYPD3, LYSMD1, LYVE1, MAF1, MAGEF1, MAGI3, MAP2K1, MAP2K4, MAP3K13, MAP3K14, MAP3K6, MAPDA, MARCHF8, MARK1, MARVELD1, MAT2A, MC4R, MCC, MCFD2, MCL1, MCMBP, MEIS1, MERTK, MEST, MFAP3, MFAP5, MGAT1, MGST2, MIA3, MIER1, MIER2, MINK1, MKRN1, MOB3A, MOB3C, MOCS1, MON1B, MPDU1, MPP1, MRFAP1, MRPL1, MRPL14, MRPL49, MRPL51, MSANTD4, MTCH1, MTMR3, MTMR4, MTMR6, MTPN, MTSS1, MUC13, MUC15, MXD1, MXI1, MYOZ3, NACC1, NCAM2, NCAN, NCAPG2, NCEH1, NCOA4, NCOA7, NCOR2, NDRG1, NECAP1, NECTIN4, NEK4, NEK6, NFATC3, NFATC4, NHEJ1, NHERF2, NHERF4, NHLRC2, NIPSNAP2, NKAPL, NKIRAS2, NLRX1, NMT2, NOD2, NOL4, NR1D1, NR2F2, NRAS, NRIP3, NRM, NSD3, NSG2, NSL1, NSUN3, NTS, NUBP1, NUDT7, NUP210L, NUP58, NUSAP1, NXT2, OAZ2, OSBPL7, OTUB2, OTX2, P2RY2, P4HTM, PABPC1, PAFAH2, PAQR8, PARD6G, PARL, PARP11, PASK, PAXBP1, PCBP4, PCDHA13, PCF11, PCIF1, PCMTD1, PCTP, PDCL, PDK4, PDS5A, PEA15, PEDS1, PEF1, PERP, PEX11A, PEX11B, PEX13, PFKFB1, PFKFB2, PFKM, PGAP3, PGAP4, PHACTR4, PHC2, PHETA2, PHF21A, PHTF1, PIK3R2, PILRA, PINK1, PIP4K2A, PIP4P1, PIP4P2, PLA2G12A, PLA2G15, PLA2G4B, PLA2G4E, PLAU, PLCG1, PLD4, PLG, PLN, PLPPR2, PLXDC2, PMP2, PNKD, PNPO, POLD3, POLL, PPCS, PPM1H, PPP1R7, PPP2R2A, PPP3CA, PPT1, PRELID1, PRKACB, PRKAG3, PRKCD, PRKCG, PRPF38A, PRPSAP1, PRUNE2, PSMB11, PSPH, PSRC1, PTGDR, PTPRD, PYCR1, PYGO2, RAB22A, RAB33B, RAB6A, RABEP1, RAD17, RAD21, RAD50, RALGAPB, RAP2C, RBBP4, RBM10, RBM14, REEP5, RETSAT, RFC5, RFK, RFT1, RFX2, RGP1, RGS13, RGS5, RHBDD1, RHOU, RHPN2, RIMS2, RNF122, RNF135, RNF149, RNF183, RNF216, RNF217, RNF34, RNF44, RNPS1, RP2, RPAP2, RPRD1B, RPS6KC1, RPUSD4, RRAS2, RSPO3, RSRC2, RSRP1, RUNDC3A, S1PR1, SACM1L, SARM1, SBDS, SCAMP2, SCARB2, SCFD2, SCRN1, SEC24A, SEH1L, SEMA4F, SENP6, SEPTIN8, SERPINB2, SFRP1, SGCA, SGO1, SGPL1, SGPP1, SH2D1A, SH3GL2, SH3GLB2, SIK3, SIPA1L2, SIRT1, SIX1, SKA3, SKIC8, SLA, SLBP, SLC12A5, SLC16A1, SLC18A2, SLC1A4, SLC22A7, SLC25A19, SLC25A41, SLC25A51, SLC26A3, SLC29A1, SLC2A10, SLC2A2, SLC30A3, SLC38A2, SLC39A1, SLC39A7, SLC39A9, SLC43A2, SLC46A3, SLC48A1, SLC4A7, SLC4A9, SLC52A3, SLC7A6, SLC7A8, SMAD5, SMAGP, SMARCE1, SMG7, SMIM1, SMO, SMPX, SMTN, SMYD5, SNAI2, SNAP23, SNAPC1, SNF8, SNX16, SNX20, SNX3, SOBP, SORL1, SPATA13, SPATA2, SPATS2L, SPCS2, SPN, SRF, SRPRB, SRSF2, SRSF6, SS18, SS18L1, SSBP3, SSR1, ST3GAL6, STAT3, STAT5B, STOML2, STRBP, SUB1, SUMO1, SUSD4, SV2B, SWAP70, SYT11, SYT4, TAFA5, TAX1BP1, TBC1D20, TCF12, TCF7, TEKTL1, TERF2IP, TFAP2A, TFG, TGDS, THAP2, THAP3, THRSP, TIMM8A, TLCD5, TMCC2, TMEM129, TMEM130, TMEM144, TMEM218, TMEM260, TMEM35A, TMEM41B, TMEM63B, TMEM64, TMEM81, TMOD2, TMT1A, TNFAIP1, TNFRSF21, TNFSF13, TOE1, TOMM5, TPD52L2, TPK1, TRAPPC10, TRAPPC3, TRIM2, TRMT13, TRPM7, TRUB2, TSC22D1, TSC22D2, TSKU, TSPAN12, TSPYL4, TTLL11, TTYH1, TUBAL3, TVP23B, TXNDC12, TXNIP, UBA6, UBB, UBE2N, UBL3, UBR5, UBR7, UFSP1, UGT2A3, UNC13B, UNC13D, USF1, USP18, USP20, USP39, USP46, UTP15, UTP23, VAMP3, VCL, VGLL2, VPS36, VSTM2A, WDFY1, WDR26, WDR3, WDR44, WDR83OS, WIPF1, WIPF2, WNT2B, XPO1, YES1, YIPF2, YPEL1, YWHAB, ZBP1, ZBTB43, ZC3H12A, ZC3HC1, ZCCHC24, ZDHHC17, ZDHHC2, ZDHHC3, ZFAND2A, ZMYND11, ZMYND12, ZNF181, ZNF19, ZNF215, ZNF226, ZNF236, ZNF266, ZNF350, ZNF385A, ZNF547, ZNF583, ZNF677, ZNF740, ZNF75A, ZNF829, ZSCAN12, ZSCAN2
